Paper: PMC11463857
Source: Rummagene, which extracts columns of genes from supplementary tables. Genes are given as human symbols even where the study used another organism, and not in the table's order.

Column: IJMR-160-1-102.nxml-Table_III-Genes; IJMR-160-1-102.nxml-Table_IV-Genes
Genes (5): ACTB ITGA9 ITGB1 SPP1 TNC
